Paper: PMC6862657
Gene lists read by software from the paper's tables and supplementary files (Rummagene). Names were converted to human gene symbols, whatever the organism studied; row order is not kept.

Column: ijms-20-05252.nxml--Ensembl_Code
Caption: contact [16]. To date, this FuTAG has been renamed TNFSF12-TNFSF13. Details are reported in **Table 1**  List of experimentally evaluated FuTAGs. Additional exons are highlighted in green letters. Chr: Chromosome; NM and NR: NCBI curated Refseq accession numbers for coding and non-coding transcripts, respectivelyENSG00000258728N.D.ENSG00000243207ENSG00000248871ENSG00000248672ENSG00000254995ENSG00000168970ENSG00000270106ENSG00000213160ENSG00000215472ENSG00000248405ENSG00000124208ENSG00000254996ENSG00000285815ENSG00000129965ENSG00000258643
Genes (11): ANKHD1-EIF4EBP3 BCL2L2-PABPN1 GET1-SH3BGR INS-IGF2 JMJD7-PLA2G4B LY75-CD302 PEDS1-UBE2V1 PPAN-P2RY11 PRR5-ARHGAP8 RPL17-C18orf32 TNFSF12-TNFSF13
